Paper: PMC7994198
Source: Rummagene, which extracts columns of genes from supplementary tables. Genes are given as human symbols even where the study used another organism, and not in the table's order.

Column: mmc3.xlsx-lncRNA-DNA_interactions-Unnamed_4
Caption: not find such interactions with the circRNAs, but we found cataloged lncRNA-DNA/mRNA/protein interactions (see **Data S2**)  Data S2. Predicted interaction of differentially expressed lncRNAs with the DNA, mRNA, and proteins of DEGs separated into subgroups by age and sex, related to Figure 1The interactions were obtained from the RNA Interactome database (https://www.rna-society.org/rnainter/home.html). The score incorporates experimental evidence and computational prediction
Genes (220): ACTA1, ADAMTS10, ADAMTS2, ADAMTS6, ADAMTSL2, ADCY7, ADGRL3, AEBP1, AHRR, AKR1C1, ALDH1A3, ALDH1L2, ANK1, ANKRD18A, ANO1, AOX1, APCDD1, APOA1, APOB, ARHGEF26, ARL4C, ART4, ARVCF, ASB9, ATP10A, ATP1B4, B4GALNT4, BCL11B, BCL2, BCL6, BICC1, BLM, BMP2, BMP7, BMPER, BOC, BRINP2, BRINP3, BRSK2, C18orf54, CACNA1H, CADM1, CCBE1, CCDC3, CD83, CFAP61, CHRFAM7A, CHST2, CHST7, CHST9, CLDN11, CLIC5, CLMN, CLMP, CNTN5, CNTNAP2, CNTNAP3, COL14A1, COL1A2, COL25A1, COL5A1, CPNE4, CPXM2, CPZ, CRISPLD2, CTSH, CX3CL1, DACT2, DDIT4, DHRS7C, DKK2, DLK1, DNM1, DSEL, EDIL3, EDN1, EDNRB, ELN, EMILIN2, FABP4, FAM107A, FAM124A, FAP, FBLN1, FGR, FKBP5, FMN1, FMOD, FN1, FZD1, GALNT15, GALNT17, GAP43, GCK, GDF6, GGT5, GPAT2, GPC6, GPR85, GREB1L, GRIA1, GRIA4, HAND2, HIF3A, HTR2A, ID4, IGF1, IL32, INHBA, IP6K3, IRAG1, IRS2, ITGA11, ITGA8, KCNB1, KCNE4, KCNJ2, KCNJ4, KCNMA1, KCNT2, KIF1A, KLHL29, LAMA3, LFNG, LOXL1, LTBP2, MAFB, MAOA, MATN4, MICALL2, MOXD1, MPP3, MS4A6A, MXRA5, MYH11, MYL2, MYLK, MYOZ1, NAV1, NKX2-5, NLGN4X, NOMO3, NRCAM, NREP, NRG1, NTM, NTRK2, PAPSS2, PCDH7, PI15, PI16, PLA2G4A, PLEKHG4B, PLPPR4, PLXDC1, PLXDC2, PPL, PRKCZ, PRSS23, PRTFDC1, PTGER4, PTHLH, PTPRU, RABGEF1, RHBDF2, RHOBTB1, RHOU, RNF112, RUNX1, RYR3, SALL3, SAMD11, SAMD5, SCRG1, SERPINE1, SESN3, SETBP1, SFRP1, SH3BGR, SIK1, SLC12A7, SLC16A9, SLC1A4, SLC7A5, SLCO4A1, SORCS1, SOX4, SOX8, SPON1, SSTR2, ST8SIA2, ST8SIA4, STC2, SULF1, SUSD4, SV2B, SV2C, TBX18, TC2N, TGFB3, THBS2, THY1, TMCC3, TMEM100, TMEM132C, TMT1A, TMTC1, TRABD2B, TTLL7, UNC5C, VAT1L, VCAN, WSCD2, XK, ZBTB16, ZDHHC11, ZFAT, ZFYVE28, ZNF469, ZNF703

Column: mmc3.xlsx-lncRNA-mRNA_interactions-Unnamed_4
Genes (19): CLEC11A, DBP, FAP, FN1, HIF3A, MATN4, MXRA8, MYO5C, MYRF, NLGN2, SETBP1, SLC15A2, SLC1A7, SNAI2, TACC1, TLR2, VIM, VTN, ZFYVE28

Column: mmc3.xlsx-lncRNA-protein_interactions-Unnamed_4
Genes (219): ABCC6, ABCC8, ABRA, ADAMTS10, ADAMTS2, ADAMTS7, ADAMTSL1, ADCY7, ADGRL3, ADRA2B, AEBP1, ANK1, ANKRD18A, ANKRD2, ANO1, ARRDC4, ASTN1, ATF3, ATP10A, ATP1B4, B4GALNT4, BCL11B, BCL2, BCL6, BHLHE40, BIRC3, BLM, BMP2, BMP8B, BRINP3, BTBD8, C3, C4A, C4B, CA3, CALCRL, CEBPB, CEBPD, CEMIP, CENPA, CEP126, CFB, CLEC11A, CNTNAP2, COL13A1, COL14A1, COL1A1, COL1A2, COL25A1, COL3A1, COL5A2, COL5A3, COL6A3, COL9A3, CRISPLD1, CRISPLD2, CSRNP1, DACT1, DBP, DDIT3, DDX11, DGKI, DLK1, ECM1, EDIL3, EDNRB, EGR1, EGR2, ELN, F2RL1, FAM151A, FAP, FBLN1, FBLN2, FGF18, FGR, FKBP5, FMN1, FNDC1, FOS, FOSB, FOSL2, FZD1, GALNT17, GAS2L1, HAND2, HAPLN1, HHIPL1, HIC1, HLA-C, HMGCS2, HSF4, ID1, IFIT3, IGF2BP1, IGSF9B, IRAK3, IRF4, IRF6, ITGA11, ITGBL1, ITPRIP, JUNB, KCNB1, KCNE1, KCNT2, KIAA1755, KIF1A, KLF9, LAMC3, LEF1, LMOD1, LOC102724159, LOC102724594, LRRC37A3, LRRC7, LTBP2, MAFB, MAPT, MATN4, MICALL2, MMP14, MMP19, MOXD1, MRC1, MRC2, MRPL12, MTMR11, MX1, MXRA8, MYADML2, MYH6, MYO5C, MYOCD, NAV1, NECTIN1, NEDD9, NKX2-5, NLGN2, NMRK2, NR1D1, NR4A1, NRCAM, NRXN2, OLFML2B, P3H3, PER1, PHACTR3, PI16, PIK3R5, PLCH1, PLEKHF1, PLIN4, PLPPR4, PPARGC1B, PPL, PPP1R15A, PRELP, PROX1, PRR5L, PRUNE2, PRX, PTGIS, PTPRH, PXDN, QRICH2, RAG1, RGL3, RGPD2, RGPD6, RGS2, ROBO1, RRP12, RTN4RL1, RUNX1, SALL3, SAMD11, SCARA3, SETBP1, SIPA1L2, SLC11A1, SLC12A7, SLC15A2, SLC16A4, SLC1A4, SLC44A5, SLC5A1, SLFN13, SNAI2, SNED1, SOX4, SPON1, SSC5D, STXBP5L, SULF1, SUSD4, SV2C, SYTL5, TACC1, TBX20, TCF7, TEF, TFRC, TGFB3, TIMP1, TLR2, TM4SF1, TNS2, TOB2, TRIM22, TTLL7, TULP4, TYMP, USP2, VAT1L, VCAN, VIM, VTN, WNK3
